Gene lists read by software from the paper's tables and supplementary files (Rummagene). Names were converted to human gene symbols, whatever the organism studied; row order is not kept.

Genes (8): IL7R CD8A CD4 LAMP1 CD44 SDC1 IL2 CD19
Column: vaccines-13-00266.nxml-Table_1-Antigen

Paper: PMC11946492
